Source: Rummagene, which extracts columns of genes from supplementary tables. Genes are given as human symbols even where the study used another organism, and not in the table's order.

Genes (13): CPA4, EDN1, ENPP1, GAD2, GHRL, GHSR, GNAS, GRB10, IGFBP2, INSIG2, LEP, MEST, TCF7L2
Column: v1.xml-Table_II-Unnamed_1

Paper: PMC2928065
